Source: Rummagene, which extracts columns of genes from supplementary tables. Genes are given as human symbols even where the study used another organism, and not in the table's order.

Genes (6): AGTR1, FGFR1, FGFR2, FGFR3, FGFR4, GAPDH
Column: v1.xml-Table_1-Gene

Paper: PMC9112323
